Paper: PMC11711761
Source: Rummagene, which extracts columns of genes from supplementary tables. Genes are given as human symbols even where the study used another organism, and not in the table's order.

Column: 41467_2024_Article_55608.nxml-Table_1-Unnamed_0
Genes (6): C2, C4A, C6, CKLF, POLR3F, POLR3G

Column: 41467_2024_55608_MOESM1_ESM.pdf-2-Gene; 41467_2024_55608_MOESM1_ESM.pdf-2-HGNC_symbol
Genes (21): ACAD9, ATE1, ATP2B2, BRPF1, CCDC144A, CHIC1, COL23A1, CRX, DDX56, FLI1, FPGT-TNNI3K, LINC02798, LINGO3, MX1, NBN, OTOF, PCDHA1, PLA2G4B, PLPPR4, POMGNT1, RASAL1

Column: 41467_2024_55608_MOESM1_ESM.pdf-3-ENSG00000082438
Genes (5): CDC42, IARS1, LIG4, LOC128125822, STAT5A
